Paper: PMC10622181 (part 2 of 5)
Source: Rummagene, which extracts columns of genes from supplementary tables. Genes are given as human symbols even where the study used another organism, and not in the table's order.

Column: NIHMS1933889-supplement-2.xlsx-fALS_MN_DE_Genes_By_Mutation-SOD1_MN_Up_Unique
Caption: and found a substantial overlap in differentially expressed genes across fALS mutations (Figure S2D; **Table S1**)
Genes (138): RIPPLY3, SERPINB5, GJB5, INCENP, MANSC1, KIF20B, KATNAL2, CCDC60, RNASEH2A, CRISPLD2, ID1, CDH15, IFITM3, TMBIM1, NUDT1, TYROBP, GJB6, FBXO2, TRIM51, PTTG1, WDR76, IFITM1, ZNF732, HES6, IGSF10, SCGB1D2, NOTO, NAGA, C12orf75, ADORA2B, PKMYT1, RFC4, VAMP1, APOD, GARIN1B, CA2, PHGDH, ITM2B, FGFR2, KCNE5, SHE, LOXL4, ZYG11A, CCNF, CCNA2, TMEM107, SPMIP9, FANCI, PRAP1, ABHD17B, CHAC1, FOLH1, CHMP4B, GPR37, ESPN, PTPN22, TRIM61, WFDC2, ITGAM, HSPA2, C7orf57, DOCK2, C18orf54, OTULINL, GAMT, FBLN7, GRM4, GM2A, AKR1B10, ICAM4, CNFN, PRCP, RPSA2, OLAH, TNFRSF11A, GIPC2, HPSE, FANCB, CDC20, HROB, LCK, CDC25B, PROCR, SERPINA3, TPX2, POU2F3, DPPA3, OPLAH, CRYBB1, KLF17, FXYD3, UTF1, ALPP, HLA-DQB1, HJV, TNNC2, NEK2, NCAPD2, HDGFL1, WDR62, FANCG, UPK3B, KIF14, CYB5A, LGALS7B, LYPLA1, USH1C, HES3, MCM6, RASAL1, KCNG3, SLC5A5, HSD17B3, CCS, ALPG, SIGMAR1, UBE2T, C1orf105, KRT17, OLR1, FGFBP2, TIMELESS, KREMEN1, LYPD3, XPNPEP1, SUSD2, ALDH1L1, ZNF680, RRM2B, CMBL, RHPN2, CTHRC1, MT1X, ZNF695, CDCA3, M1AP, SLC16A10, APOC1

Column: NIHMS1933889-supplement-2.xlsx-fALS_MN_DE_Genes_By_Mutation-TARDBP_MN_Up_Unique
Caption: and found a substantial overlap in differentially expressed genes across fALS mutations (Figure S2D; **Table S1**)
Genes (856): EPSTI1, MCTP1, EMG1, EID1, TMEM47, MAMDC2, ERVMER34-1, C6orf120, JMJD4, LAMA1, UGCG, DNAAF19, CHRAC1, PSMD6, STRN, SLC2A12, NPM1, HMGN1, ZNG1A, UMPS, GRK6, HACD4, SAMD5, MRM2, COL3A1, SFXN2, LCN9, GTF2F2, GNB4, NANS, BNC1, RAB29, BDNF, CCNC, BMAL2, MALL, RAP2B, USP39, MTFR1, CALD1, YES1, PHAX, CYP26C1, SLC2A4, TRAF3IP2, PAM, JPT2, CADM1, PRPS2, PAQR8, SLAMF9, CYCS, TWF1, PRDX1, FBLN5, RAVER2, TDRD7, CHCHD3, CPSF3, ALDH2, PRDM5, GRAMD2B, STK38L, MED20, LAP3, TSLIG3B, ADAMTS19, SWAP70, DNAH11, CCNYL1, SERPINB7, HNRNPD, FGF1, PROS1, PRPSAP2, SF3A3, DMRTA1, DIAPH2, GPD2, FBLN2, IRS4, NTN1, ZW10, COL4A5, APLNR, MACROH2A1, OTP, HSPG2, TMEM177, AP3B1, LRR1, DAP, PMCH, TMEM223, FSHR, WDR41, PYM1, NCAPD3, EGR1, CSGALNACT1, ZFYVE21, NUP43, TYW2, TM4SF18, DAG1, PDCD6, TMEM243, HMGN4, DAP3, SNTB1, HYKK, OTX2, GSTCD, PSMA3, MAML2, CD52, MOV10, CCDC8, ARFIP1, GRHL3, EARS2, GSS, MDFIC, TMEM230, ZNF385B, ACADM, OLIG3, LGR4, CBR1, TM4SF1, SOWAHB, UEVLD, RUVBL1, TFG, CCDC80, DKC1, CYP1B1, TMEM117, KLF5, HADHB, SLC30A2, E2F8, MCCC2, FBLN1, GREM1, DEK, SELENOP, FAM3C, ORAI3, ACSS3, POLR1B, EXOSC3, FOXH1, LRRN1, MCL1, UNC5D, RASL12, NAA15, UBA2, UBTD2, DNAAF5, GASK1A, TMEM186, RAB11A, LPIN2, VCL, SLC35G1, DENND10, SAR1B, RARS1, RARG, PPIL1, SYDE2, MTHFD1, SLC31A1, POLR2D, RNLS, DAAM2, FCMR, PIM2, DYNC2H1, NTN4, RIC1, EEF1AKMT2, AJUBA, SEC22B, GLIPR2, COL26A1, KNL1, MFAP5, IL23A, ZNF790, CRPPA, C8orf58, PARD6G, VRK2, DHFR, SYT10, RASL11B, FCF1, OVOL2, JDP2, BRCA1, RSPH1, GTSE1, HAUS1, IDE, MYOZ2, DDX60, FXN, NDC1, ANKRD1, XRCC2, NEK11, EHD4, RAD51D, MPND, NAT2, CEBPD, IFT74, SHROOM3, CDKN1A, ACP3, JADE3, DARS2, GTF2H3, GSTK1, GALNT3, DTWD2, CCDC71, SPTLC3, GSR, CTF1, ANXA3, EXOSC7, ZNF561, HEATR5A, EFNB1, MRPS10, RBBP8, PLK2, MRPS17, MNAT1, IFT38, BZW1, DBI, LRATD2, AGL, PALMD, SFR1, LIN52, NPPB, COL1A1, CYBRD1, AGPS, PEX19, CCDC169, DDX21, SCARB1, C1QBP, NUP107, FECH, LIMA1, PTGR1, LMNB1, TCF7L1, MTM1, DSP, IFT70A, TEDC1, STX11, LSM1, SLC27A2, NUAK2, EFEMP1, TXN, IER3IP1, MRPL16, MKI67, ANKRD40, RBPMS2, NSMCE4A, UQCC5, PUDP, IFT22, OSTC, PPT1, SLC20A2, DHCR24, CD2AP, PARP14, FST, CAMKMT, TIPARP, HDGF, TRUB1, OSBPL9, BRIP1, ZBED3, CHRNA6, AIMP2, ADAMTS8, PAICS, KIF23, RHNO1, MEIS2, ARHGAP23, ZNF253, USO1, CDK6, MAPK1IP1L, PHACTR2, WIPF1, CASQ2, NR2F2, LATS2, RFXANK, ZNF850, CHAMP1, ADSL, AKAP5, PMM2, SMIM3, COA5, DCLRE1B, CCDC25, CXCL5, HNMT, ESRP1, SETD9, AK2, PANK1, GMFB, AURKA, SLC45A2, POLE2, ME1, ILDR2, CCN1, API5, CHAF1A, SLC30A9, GJD3, TRPC4, KRT18, SNX4, FTL, UBFD1, MYL12A, TMEM254, MTMR10, KISS1, KCNK2, TAFA3, NUCLEOLIN, DPH6, HMGN2, C1S, STYX, KNOP1, GHR, PLEKHF2, FPGT, CTBP2, ACTC1, NAA50, SHC1, GTF3C4, DHDDS, KLLN, NFYB, KYAT3, HS2ST1, SPA17, PWWP3B, ZFP28, PARVA, UGDH, TRIOBP, POGLUT3, OXSR1, PAWR, UBXN11, MAPKAPK3, DMD, KITLG, YAP1, CAPN2, CENPF, ZNF737, SAV1, SEMA5A, SERP1, CIAO2A, PEX10, NDUFAF3, ABCA13, SNRPB, ST6GALNAC3, LYPD6, TMEM179B, LYN, ENPP2, HMMR, RANBP1, F2RL2, ZCCHC10, ZNF45, ADAMTSL4, TACC3, HAUS6, WDR77, ZSCAN10, TSEN15, MOB1A, POP5, ABCD3, ASPH, NXT2, RP2, TICAM1, EID2, PRRG2, EXTL2, C5orf22, BTBD1, CAST, TNFAIP8, ZNF28, TNFRSF21, HBEGF, SOWAHD, SERTAD2, ZNF860, MSX2, KCNF1, TSFM, PTPN11, CNIH4, ANXA8L1, TCOF1, PDK3, SCD5, NPY5R, IMMP2L, SYNPO, LMCD1, SNAP29, MICAL2, ARHGAP18, GOSR2, SP8, MAOB, PRAG1, TMPO, PEPD, TMEM252, SPRTN, PRICKLE3, METAP1, LPAR1, SUGCT, SEPTIN2, GTF2E1, MRPL13, MED4, PDE5A, GSTA1, XIRP1, MRPS18C, METTL21A, AADACL3, SEC14L2, TCF21, CTNNB1, KCTD1, C14orf119, TMA16, DNAJC8, RNF135, VPS29, CDCA4, CPA4, RRAS2, SMUG1, KCTD20, MDM2, NASP, FBXO36, TSN, DNAH5, EFNA5, SALL4, NDC80, CRABP1, GSN, RNASE1, AXL, SKIDA1, TRPM5, RGS20, TFDP1, POLD3, CRIM1, SH3D19, CBY1, PSMA4, TMCO4, LIPA, IPO9, APEX2, PAPSS2, PCBD2, RAD54B, NOCT, CAV2, SLC2A10, TADA3, LRP2, BAK1, PLSCR1, MCMBP, AKIRIN1, CAVIN1, RFXAP, MCM2, CDC14B, MAT2B, UGP2, ACTR2, KRT8, SLC25A43, UTP3, NUDT5, EZR, DCUN1D1, TROAP, CPSF2, SLC30A4, RGN, DENR, CERT1, WNT10B, SOX21, TMEM98, PTCD3, POP1, CDH13, RABL2B, PSMG1, EXOC2, DYNAP, FAM114A1, LRRC2, CDK15, AHSG, SYNPO2, WDR12, BMP4, LPAR3, SGCG, ZNRF3, PDE12, JPH2, TAF1B, PTGIS, ACSF2, ZNF845, SNRPD1, ZFP36L2, DAB2, CSRP2, PLCD3, IGF2BP3, WWC2, RWDD4, KIF18B, POLE3, MOSPD1, NOSTRIN, PTGR2, EAF2, SEPHS1, SLC33A2, PRDX3, ARL13B, RPL7L1, SMARCA1, PDHA1, TGIF2, BMPR1A, EPDR1, MCM3, ABHD4, GSTP1, GPR183, NUDT6, GDPD2, FBL, NIPAL4, CRIPTO, NEK6, SRP19, EIF2AK1, CAAP1, ZNF649, SPSB2, VAMP3, SCO1, ECI1, DHTKD1, LPAR4, SLC13A3, FAM20A, USP44, UBE2J1, C11orf58, PNLIPRP3, TXNDC17, CCDC34, EIF2AK4, GATA3, ADAMTS12, ANP32E, PACSIN3, TOM1L1, ZNF667, PRTG, GFPT1, TSNAX, NAE1, APOL3, PEX11A, CYREN, SEC24D, TBC1D13, BCL2L12, FAM178B, RANBP17, RBKS, PLAC8, TSPAN10, PODXL, SNX18, GEMIN4, COL21A1, KCNK5, RPS27L, SLC1A3, CDC42EP3, G3BP1, COA4, SSC4D, RELB, APLN, MAP3K20, TUBB6, RBM12, FRMD4B, PTBP3, PABPC4L, TXNDC9, ZDHHC20, CCDC77, PRRX1, PSTPIP2, TGFB2, MOCS1, LACTB2, HAT1, MYOZ3, SIRAL1, SNRNP40, SLC25A17, CHST6, BUB1B, LAMP5, CTPS1, SLC25A45, PSG5, PEX13, VLDLR, MSRB3, TULP3, JCAD, PHLDB2, POPDC1, NAV2, HPS6, SKA2, C17orf58, DSE, FETUB, TXNDC12, SCP2, SLC16A1, CCDC68, MIXL1, PARP9, TP53, DIMT1, CNN3, OXLD1, ERBB3, NEDD1, PLS3, LRBA, BRAP, FAM222B, GCDH, CAPZA1, IQCH, CD164, SRP9, NHERF1, ARHGAP11A, SLC66A3, POC1B, ZNF425, FBXO28, GNPDA1, SLC25A21, NFE2L2, FRAT2, RFWD3, WIPI1, CRISP3, RAP1B, ANKRD9, SPCS1, LCTL, PGRMC2, CPS1, SERBP1, CYYR1, SAMD9L, MTCH2, ALDH18A1, CREB3L2, TRIP6, PARD3B, DDX18, TEDC2, EDN1, MARCHF7, CLTC, RITA1, C6orf132, BET1, STK26, MRPL47, MYLK, KLHDC7B, MCHR2, PRDM1, DHRS4, ZRANB3, BTN3A3, GNG12, CALCRL, SHMT1, HS3ST4, ID3, ELAVL1, C22orf31, TSPAN11, TOMM34, ZFP36L1, PLD1, LMOD1, TMEM132C, MEAK7, ZCCHC3, PGM2, MIPOL1, MGST1, IVD, SNX5, MARCHF3, CMPK1, IQGAP2, BCKDHB, ZNF185, TWSG1, SRBD1, TP53I3, GORASP2, LGALS7, NAP1L1, TPM1, RPE, PRSS23, USP6NL, LRPPRC, SASH1, AAGAB, SLC25A13, SDC2, SLC16A12, EMP2, CCDC85A, ZNF563, P3H2, SOX6, HTRA4, CHCHD7, STK3, PDCD10, PDHB, TRMT10C, CENPM, MOB3C, PLAC9, ZFAND6, FREM2, HOMEZ, SDHD, ZCCHC24, TRABD2A, MGME1, NID1, SLC7A2, MAPK14, EIF3M, KCNE3, ANKRD33B, LAPTM4B, CYFIP1, GMPPB, IRAG1, SAE1, ANKRD45, MRPS16, CDK4, ANGPTL7, TMPRSS3, LIMK2, NKX1-2, POFUT3, HSPA4, ATP6V0A4, KIAA1755, HMBS, TNFRSF8, TIMM29, SHROOM2, METTL24, SUPT16H, MED22, SGMS2, RNF128, RILPL2, ATP1A2, SFRP5, APOO, VTCN1

Column: NIHMS1933889-supplement-2.xlsx-fALS_MN_DE_Genes_By_Mutation-PFN1_MN_Up_Unique
Caption: and found a substantial overlap in differentially expressed genes across fALS mutations (Figure S2D; **Table S1**)
Genes (180): ABCC3, RNF6, PKD1L2, DDIT3, ANKEF1, FNTA, FHIP1A, CEP72, ZNF23, TRMT13, SPAG6, KCNN4, AMDHD1, SURF2, H2BC5, ALG2, SFRP1, KCNK17, COX19, SMAGP, ALX1, NUDT19, ALOX12, SLC38A8, AKR7L, PFKFB2, MYEOV, F10, TMEM265, CDKN2AIP, CDC42BPG, DCDC2, RRAD, LPO, ZNF799, TRPM2, FBXL12, PSD4, MPZL3, MUC4, MUC15, METTL5, OXTR, GRB14, TAC1, SBSPON, EIF5, IFNLR1, LINS1, CEBPA, VPS37A, RNF13, GCH1, PLAGL1, IMPA1, ERICH1, CPSF4, HSPB8, TACC1, KRTAP12-1, HMGCL, IRAK1, ATOSA, HACL1, TRIM17, SLC6A2, OPRD1, SPATA12, TMEM128, H2BC15, LRATD1, DDX19B, ATXN1L, RNF223, MTHFD2, FIGNL1, DEPDC5, GALK2, PLEKHG4B, TXNRD2, HLX, GALNT18, ADGRE5, ALOXE3, H2AC6, PPL, GPRIN2, FAXDC2, XPC, SPAG1, MRPS9, ADPRH, ICOSLG, HLA-DRB1, IL37, NTF4, EDN2, VIPR1, S100A4, KAT14, IRF7, SYT8, LTBR, CCDC148, ANO9, MRPL49, TYW5, ATF4, COL7A1, URGCP, SMIM19, MUC1, IL36R, TMEM61, LIPG, ELL3, ZBTB9, PRSS16, AEN, PHLDB3, LY75, ZNF672, H1-2, GGCT, PLAAT3, TM6SF2, XCR1, BCL2L2, TNFSF15, UQCC6, IL17C, CABYR, BTN2A2, DUOXA1, MMAB, P2RY6, L3MBTL4, CYP2S1, HMCES, EIF2S1, GPR39, FBXW4, SOCS4, C1QTNF6, KLHL31, NLRP1, HES2, OSGIN1, SLC16A4, DOK7, ADGRG5, TNFAIP3, CCDC24, ADGRE2, FLOT2, MCIDAS, ZNF396, ZNF121, PRSS8, DDX59, COQ10A, CLIC6, APOBEC3B, CCNB3, CCDC63, NDUFV3, BCDIN3D, CLEC2D, KLF8, ITPRID1, IRF5, MLPH, KLHL3, CCDC120, THUMPD2, DMRT1, AGXT, NPAS1, CISD2, RGL3

Column: NIHMS1933889-supplement-2.xlsx-fALS_MN_DE_Genes_By_Mutation-SOD1-TARDBP_Overlap_Up
Caption: and found a substantial overlap in differentially expressed genes across fALS mutations (Figure S2D; **Table S1**)
Genes (272): IL34, MATN3, NCAPH, ESCO2, HSDL2, TCEA1, KCNJ15, SACK1D, RAD18, MELK, FANCD2, FEN1, ISLR, SEPTIN8, LITAF, RPA3, GPR160, DDIAS, DNPH1, CFAP92, HJURP, PYDC1, BST2, CD1D, POMC, SPP1, AURKB, KCTD11, MMS22L, GGH, INAFM2, SEC14L6, CXCL6, KIF2C, ZWINT, CDKN3, HIGD1A, NYNRIN, IFIT1, CLSPN, LMO7, GABRP, RALBP1, ITIH5, ATP12A, CDK1, OIP5, DEPDC1B, TIPIN, DBF4, PDLIM1, CAVIN2, GCA, CENPK, TK1, CSTA, FGF2, SFTPD, TRIP13, SLC7A3, MYBL2, HIBCH, TMEM64, PLPP1, CEP55, CTTNBP2NL, RMI2, PLA2G4A, SLC2A3, CTDSPL, CDC6, CHST4, GPC3, TRIM14, SEPTIN10, ZNF736, CENPN, KIF11, TM7SF2, ERCC6L, FUOM, CSRP1, SGO1, ZNF57, TRPV4, CCDC172, PRDX6, CDC25C, KIF20A, CD177, HSH2D, SERPINB9, CENPA, DRAM1, TNFAIP1, TEX15, PCLAF, GINS2, TGS1, FOXI3, FIRRM, TAC3, PPM1B, TJP3, DLGAP5, TUBG1, RGS5, POU5F1B, PARPBP, BLM, GGT1, KIF4A, AKR1B15, ERG28, EPHX3, UBE2C, PLK1, NME4, ANXA8, CFHR3, ALDH9A1, TBX5, SPC25, CDC25A, STIL, ORC1, CDCA8, CDCA7L, CLCA2, DCPH1, AREG, EFCAB10, SETD3, NCAPG2, FOLR1, B4GALT2, EXOC3L1, TGM4, PYCARD, TTK, RAD54L, EGLN3, VRK1, TSPAN33, FAM111B, PLTP, HASPIN, BARD1, CLIC4, CIP2A, HMGB3, TSPAN6, CENPW, RBL1, YBX3, SPINK2, CDCA2, LRRC4C, CIDEA, KCNJ8, MND1, NRROS, CCNB1, MAD2L1, RHOD, TMEM37, AHCY, RRM1, CKS1B, HAPLN4, ALDH7A1, SLC52A3, ITLN2, PBK, BIRC5, COL14A1, MOXD1, CLDN19, LDHD, NXN, CFAP95, GAS7, FSTL1, UGT3A1, PIMREG, DSCC1, TICRR, CLP1, GRM8, SIX3, SHCBP1, HSD17B14, STEAP1B, KCNK7, CDCA7, SNTA1, SAMHD1, CNMD, TYMS, SIX1, NUP37, VIL1, MOB3B, MYO3A, LRG1, CHEK2, IFI6, FOXI2, LNX1, CENPH, FBXO22, HAL, SKA3, TENT5B, AARD, DEPDC1, NUSAP1, BUB1, EPB41L2, IFITM2, STAT1, TMEM68, CCNB2, PECR, HADH, IRAG2, GASK1B, MIS18A, POLQ, DYNC2I2, NUF2, DIAPH3, ANLN, WDHD1, SLC40A1, CYB5B, TOP2A, E2F1, NCAPG, NEIL3, FOXM1, CD83, FZD7, CAPN13, TNFRSF19, CIMAP3, MCM4, MASP1, PRRX2, CST5, KDELR3, SLC1A1, TCN2, IDO1, ORC6, DESI2, ESPL1, CDCA5, EIF2S2, TMEM171, DSN1, GGT6, TRIM59, TSLP, RAD51, CSPG4, ZWILCH, SOX2, RPS6, GMNN, CRIPTO3, HPD

Column: NIHMS1933889-supplement-2.xlsx-fALS_MN_DE_Genes_By_Mutation-SOD1-PFN1_Overlap_Up
Caption: and found a substantial overlap in differentially expressed genes across fALS mutations (Figure S2D; **Table S1**)
Genes (23): PODN, PAQR7, LGALS3, IRF6, GOLT1A, ACOT1, SVOPL, RNPEP, DHRS7, IFI30, RAB25, FAM3B, EPPK1, THEM6, OVOL1, SYTL1, DENND1C, DDB2, NUP205, EPS8L1, ISG20, ATAD2, ZNF385A

Column: NIHMS1933889-supplement-2.xlsx-fALS_MN_DE_Genes_By_Mutation-TARDBP-PFN1_Overlap_Up
Caption: and found a substantial overlap in differentially expressed genes across fALS mutations (Figure S2D; **Table S1**)
Genes (200): FIBIN, IL36RN, PRSS35, CCDC138, ABCC6, PIPOX, HKDC1, DDX50, MTARC2, ABCA4, TMEM267, STON1, OXER1, TSPO, STOX1, PTPMT1, NOS1, MED11, TAP2, TDG, CCR7, MICU2, VGLL1, KRT80, SPATA13, GSTT1, SULT1A2, HACD2, SMU1, ENOPH1, XBP1, VTA1, KDM6A, CDNF, ADH5, ACOX2, TIGD2, RBBP8NL, ROR2, FAM241A, TMEM135, SULF1, RBM43, DMBX1, MTARC1, CYP27A1, METTL18, LAD1, TCIM, IGFBP3, CA3, GRHL2, MACROH2A2, EREG, NGLY1, ANKRD2, SLC7A8, EDN3, NLRX1, CALHM3, OSBPL1A, CCDC69, PAQR5, CHMP2B, ZNF560, RGS6, ITPRIPL1, RPAP3, MEGF6, TEAD1, ARTN, NPBWR1, CD38, SLC15A2, ZFP36, RNF175, SLC35E3, MAGEF1, S100A16, FOXL1, TMEM129, AHR, NGF, PPP1R3G, MARVELD3, FGD2, ADHFE1, BICDL2, PATJ, BGN, GALNT5, OXGR1, SNAPC5, ABI1, RSPO4, P2RX7, ALPK3, ZNF501, SNAPC1, BLACAT1, JPH1, MATK, TIMCC, ZSCAN25, BANK1, SNAP47, POF1B, CLDN1, TMEM106B, FOXE1, RHCG, TMEM69, BMP7, IL17RE, OLFML1, TMEM139, METTL23, BSPRY, CNOT10, ISYNA1, CCR1, PKP3, SLC25A30, GLT8D2, LHCGR, HSD17B12, ARL1, MEDAG, RBM24, PALB2, OLFML2A, SPX, RAB42, NXPH2, CREG1, GDNF, ASB9, RUNX2, SLC49A3, RNF43, PDCD2, RCAN1, FASN, ADK, TMEM88, BFSP1, UCN2, PRRG1, SIKE1, STAMBP, PLEKHG7, APOA1, INKA2, SLC6A4, DMKN, STXBP3, HEG1, EPAS1, TRDN, PALS1, TMEM125, HSPA9, NOLC1, WNT6, PIEZO2, GPA33, ANXA7, HS1BP3, GCAT, CST6, BTC, AMOT, PCGF6, CLRN1, ALDH3A1, KLHDC7A, SCUBE3, ELAC1, AMOTL2, STARD8, OSR1, PEX3, CFTR, EPN3, RAB17, ACE2, BNIP3, MAG, VPS25, HSBP1L1, TLR2, SLBP, CYP11A1, TMPRSS2, KLHL34, HSD3B1, C1orf198, FZD6, DCPS, CTAGE1

Column: NIHMS1933889-supplement-2.xlsx-fALS_MN_DE_Genes_By_Mutation-SOD1-TARDBP-PFN1_Overlap_Up
Caption: and found a substantial overlap in differentially expressed genes across fALS mutations (Figure S2D; **Table S1**)
Genes (249): TEK, ST6GALNAC2, TGM2, LGALS12, NANP, RAB38, STAP2, UCP2, PLS1, CMTM8, GCSH, ITGB3BP, PLEKHA4, MSH2, ECSCR, PARVG, PCSK9, FGFBP1, COL2A1, SUCLG2, PEX11G, NSUN7, GPX7, CAT, ZNF519, MCM5, MASTL, CPZ, STAC, RAB11FIP1, HMCN1, EXO1, FYB2, TST, MR1, TMC4, ITM2A, RAD51AP1, RPA1, SFN, MAP7, GINS1, SLC38A4, IP6K3, AGMAT, HELLS, PGF, TMPRSS13, PLA2G12A, CLTRN, SLC15A1, SH2D2A, PLA2G3, SKP2, AUNIP, ANKRD29, CDX4, TLCD1, AP1M2, COL4A6, LPAR5, ASF1B, UPK2, APELA, HOXB1, ALDH1B1, MYOM3, TNNC1, GAB1, LRRC3B, POC1A, FDXR, TEX30, SLC25A15, ALPL, NT5DC1, CAPN6, ALDH6A1, CENPI, HAAO, CXCR2, KLK5, LAYN, COMP, USP18, MCM10, HPN, DFFA, PDGFRB, PDZRN3, TIMP3, IGFL3, ARL6IP6, CCKBR, IL2RB, COL9A3, MATN2, PCNA, ENPP5, SCEL, PI4K2B, IDH2, TNNT2, EGFL6, TRPC6, FAM117A, SNX2, CDK2, PARD6B, HIBADH, LYPD6B, CDC45, TNS3, ADRB2, MYL4, OAS3, IFI35, EYA2, STYK1, CLDN11, CDC50B, MMP19, KLRG2, NPNT, SNX24, SIGLEC6, PLA2G2A, AIF1L, RAD51C, FAM162A, CHAF1B, ACTA2, GPN3, MAB21L4, DRC11, SELENBP1, MYL7, TRIB3, RAB19, ADGRD1, TPD52L1, TLCD4, CYP2U1, EDAR, DDR2, F5, CCDC51, SYNC, LAMP3, SPTSSB, APOBEC3C, SOX15, MX1, VWA2, IGF2, LRRC1, MFSD6L, NPY2R, DIPK2A, TOB1, CENPQ, MEST, STING1, KRT19, CPXM1, SPC24, VAMP5, RTL9, ILDR1, PSAT1, SLC52A1, GYG2, PYGL, SUSD3, NIPAL1, RETSAT, SNAI3, UGT8, XKR5, PHYHD1, IPCEF1, GLO1, PTAFR, CALCR, ERVH48-1, TMEM97, TCAF2, RRM2, GABRB2, GINS4, BRCA2, PRSS57, PLAAT5, COBL, SLC48A1, SLFN13, CA12, CD74, PRIM2, IMPACT, CGAS, PIP5K1B, C1orf210, CMTM4, SLC16A5, TNFAIP6, SLC15A3, SCNN1A, PPM1D, ALDH4A1, PLCD1, ERMN, CX3CL1, ETV7, HMSD, WFIKKN1, ARHGAP29, CGNL1, MAL2, TNFSF4, MRS2, MCU, BTG2, ABCG2, SLC39A4, CTSV, KANK3, IVNS1ABP, MAT1A, DTL, MACC1, DCAKD, CES2, PPME1, TCEA3, SOSTDC1, SMIM10, RFC3, POLA2, RNF144B, PKP2, KDF1, SLC29A2, RAB7B, PLEKHG6, PHYH, PCK2, GJA5, FA2H

Column: NIHMS1933889-supplement-2.xlsx-fALS_MN_DE_Genes_By_Mutation-SOD1_MN_Down_Unique
Caption: and found a substantial overlap in differentially expressed genes across fALS mutations (Figure S2D; **Table S1**)
Genes (56): TMEM161B, AMHR2, ZNF135, AMPD2, PRDM4, CACUL1, ZNF283, SLC41A2, REPIN1, ZFTA, SH3PXD2A, COL24A1, BHLHE41, IRX4, SSPN, ZNF844, CLCN5, NCKAP5, AFF4, IFRD1, PRICKLE1, CYB561D1, SLC35F4, PHC2, FAM163A, PARP11, ZNF717, RAI1, RAB3GAP2, HCFC1, VPS39, FNIP1, ASPNAT, DDC, VAX2, TSTD3P, ZNF132, TSPYL2, PCDHA5, H4C12, CACHD1, ZNF329, MIDN, LONRF3, NME2, PRDM10, ELMO2, SYNPO2L, FAM135B, SSBP3, BGLAP, DIO3, SH3RF3, WDR86, NTRK3, TRIM4

Column: NIHMS1933889-supplement-2.xlsx-fALS_MN_DE_Genes_By_Mutation-TARDBP_MN_Down_Unique
Caption: and found a substantial overlap in differentially expressed genes across fALS mutations (Figure S2D; **Table S1**)
Genes (1356): SIRAL2, POPDC2, SCN4A, BAZ2B, AZGP1, ZNF414, LEMD1, MYO7A, YWHAG, TRERF1, ZNF280D, PIBF1, GIT2, HECW2, CACNB2, MFSD2B, PHF8, RNF208, INO80E, TUT7, AHRR, MLLT3, TNKS, GBP2, ETS2, PSTK, CDK20, ZFAND2B, TMCC2, DUSP16, C18orf32, SLC4A5, MXRA7, ARHGAP30, CRADD, TMEM190, MAPK3, VN1R1, RCOR3, ABCC5, FAXC, DNAJB5, CHRNE, BORCS5, BRD4, SOX10, CELF1, BCL2L11, LUC7L, CTU1, MINK1, PAGR1, DNAJC18, FIGNL2, NPM2, SERINC1, FNBP1L, DENND1B, PCSK4, FBXO41, PCDHGA9, SLU7, TDRD3, KCNH2, LRCH2, WDR49, PPM1E, C6orf89, MICU3, RAB37, SLCO1A2, OSM, KHDC3L, ARHGEF9, DDRGK1, SLC25A47, NR1D1, ZFP2, NPW, TTYH2, ASB8, ELP1, DEAF1, PPM1L, FRY, NR4A1, NRBP1, USP21, APCDD1, TMEM116, EZH1, LPAR2, C9orf72, KCNJ4, TTLL2, ZNF182, CCDC33, CCDC186, ZNF318, ULK2, RUSC1, KAT6A, PDZD7, PLEKHA6, ZRSR2, SPATA7, RAB39B, XK, DPH1, BSND, TRIM9, CAMTA2, PHACTR3, PLK5, ZNF461, CLK3, NFIL3, PAPOLG, GTF2IRD1, MAP3K12, POU2AF1, FSTL5, CSGALNACT2, SLC68A1, AP4B1, LCN8, MATCAP2, CHRNB4, ANGPTL8, GATA5, OVGP1, PPEF1, TLX2, HPCAL1, CPNE5, KMT2A, ZDBF2, CASK, SHC2, KDM4C, TLCD5, COX7A1, IQSEC1, BAZ2A, STAC3, STAMBPL1, TBC1D26, NRG1, MAST3, ARNT, RAMP1, CD47, ESRRB, MMP10, GTF2A1, ADORA1, CEP290, CDIPT, CHKB, ITPKA, AARS2, DVL1, DCUN1D3, TAF1A, TRPM3, MTMR3, FAM193A, AUH, DRC1, SYNGAP1, SLITRK3, ADCK2, P2RX2, SLC1A6, LNPK, UBR4, GFM1, ANK2, NRIP2, CCR6, CPNE9, FUT9, SLC25A36, ATP9A, GIGYF2, ACSL1, SETBP1, BRINP2, CA11, INSYN1, SAMD10, ITGA10, DNASE1L2, ARID1A, PTN, MCF2L2, MYEF2, ARRB2, FAM131B, GDAP1, RAB2B, VSTM2L, LVRN, ABHD2, AGTPBP1, RNF215, ASTL, SELENOI, RAPGEFL1, FAM184A, SMPD4, PPM1A, KLRD1, HDAC10, SEPTIN1, BCORL1, LYSMD1, ABHD6, KBTBD3, DCP1A, HERC3, DLG2, BRINP1, PLA2G4B, RC3H1, REL, INPP4A, ATAD2B, NECAP1, NHLH1, WDR37, FXYD2, KCND2, GLB1L2, RND2, DLGAP3, RTN3, ZDHHC19, SLITRK5, IFT140, ACRBP, C22orf23, SEMA7A, USF1, TBC1D15, SCML1, LRRC49, PHF1, POU6F2, TRAF5, SKOR2, ADM5, UBR3, DRC2, RNF150, TESMIN, HIRIP3, CSRNP3, LURAP1L, AMPD3, ISL1, PPOX, SLC24A4, PI4KA, LDB3, ZNF250, ADGRL3, LSMEM2, OIT3, NR6A1, RALGDS, SPANXN3, POR, GPR27, FAM171B, NELL2, NDUFAF5, CTC1, CELA2B, ADCY10, CASD1, TMEM272, ZC3H6, OPRM1, NPR3, RFTN2, ZNF836, PARP8, RNF187, EPS15, FAM228A, RRP8, MTX3, CRTC2, KIDINS220, MOB2, GPSM1, RHOQ, AKAP8L, TCEANC2, GAGE10, CPEB1, CYB561A3, INSRR, CALCB, SLC35G5, PABPC1L2B, KAT5, SLC9A6, GEMIN8, ARVCF, ATP2B2, PER1, BEGAIN, ZNF211, CDON, NIM1K, EPS15L1, SLC32A1, FAM131A, FLVCR1, FCHO1, AGER, FLT4, C8orf82, DIS3, RPRM, BAIAP2, STN1, ZMIZ2, TENM4, MTIF3, CPT1C, BMERB1, KCNJ6, SMIM22, XDH, SLC8A1, DRC5, CAMSAP1, ZSWIM2, PROB1, BRF1, PLXNA2, CHRM2, STK32C, NR1I3, GALNT13, CNGB1, LAG3, PCGF1, MTMR6, RANBP10, EOLA2, HNRNPH3, TENT4A, RAB3B, ZNF395, ACE, NDRG1, OCA2, GATAD2B, MINDY2, PLA2G6, RNPC3, STRIP1, CAB39L, RAB9B, TTBK2, DIP2A, PRKCD, RASA4B, PDIK1L, SMTNL2, SAFB, PGPEP1, PDE2A, ARIH1, OGA, KCNJ11, TTC39C, RAP1GAP, FOXO6, ZBTB10, FOXK1, TRIM2, PFKFB1, FAM8A1, CCDC62, KIF3A, CIRBP, MAGEA11, MATN1, MYH7B, PCDHA10, SLC26A11, NDUFAF7, ZNF483, CEMIP, PHYHIPL, ELMOD3, CHORDC1, AHI1, RAB26, TUBE1, LAPTM5, MSL1, TSHB, PTOV1, USF2, NAA16, SERINC4, INHBE, PCDHB4, KCNT2, TAFA4, CCSER1, GARNL3, VWA3A, OXT, ATP13A3, KRTCAP3, ASIC3, VAMP4, CASKIN1, RGS9, RHBDD2, ENO2, INSR, ELAPOR2, ARMCX6, PLK3, RELN, HIP1R, CFAP53, TUBG2, RBFOX3, IKZF5, DUSP26, ADAM32, DNM1L, RUSC2, ZNF76, TAF1D, CEP295NL, OSBPL6, DHX30, SLC41A3, ADIRF, HTR2C, ARID5A, MARCHF11, TDRKH, DAPK1, PCDH11Y, DCLK2, ZNF382, HUWE1, ANPEP, USP30, PIRT, CKMT1B, ZMYND10, PPP1R15A, STARD3, INMT, FBXO44, EBLN2, NOL4, C15orf40, MAPK4, OR7D2, SHISAL2A, MNX1, KMT2E, TMEM9, NIPA1, INSC, BACE1, GOLGA2, RABGAP1L, TRPM4, TFAP2E, PRIMPOL, NEUROD4, MUC13, VCAM1, GOLGA1, GPR50, SUGT1, SH3GL2, PCDHGB5, HACL2, ZNF608, COX20, SCN8A, MARCHF4, ALX3, PROC, PDE1A, APBB1, DOK5, RTN4R, PAXX, BLTP3B, CLIP4, CDK10, GPBP1, ATG4B, SHANK2, ANKRD23, IGSF22, UNC13C, ALG9, RNF227, TXLNG, TRIM52, HSPA12A, ATP13A4, TBX6, MKNK2, IGFL4, GNAS, ZNF808, GATA2, INSYN2A, THAP3, MACIR, IP6K2, CCDC127, SMAD9, MED24, PPARGC1B, A4GALT, CCP110, EPX, ADRA2C, HEATR5B, CYP3A43, COL6A2, CEP350, GAS2L2, LGALS9, UBXN7, STAB1, CCNI, MVP, SPNS2, TMEM31, WNK2, ELAPOR1, PRAM1, CNST, ZNRF4, TMEM150B, CEND1, CRY2, GGT7, RNF38, NALCN, HRH4, RNF144A, PTPN23, ATP2B4, PPP1R15B, KLHL28, TMPRSS4, SCNM1, ECSIT, SLC10A7, SEPTIN4, YPEL3, MAP3K9, MECP2, TSC22D1, FNIP2, ST6GALNAC5, IGSF8, H2AC25, CLCN1, RAB21, FOXJ3, CLCNKA, CEP15, BZW2, HELZ2, CLDN5, NCOA2, GFOD1, VIPR2, SP4, DYRK3, CIAO3, ARMCX1, BHLHE22, DENND2A, KBTBD6, CACNG3, CDK16, PCDHA6, WDR24, BEX4, KMT5C, G0S2, FEM1C, IQSEC3, LMTK3, KLHL11, KLK14, MYOG, ZSWIM5, C1orf52, L3MBTL1, PARP2, PAFAH1B1, CYP2B6, ZNF175, METTL22, ATXN2L, GLT1D1, CAMK2G, ZHX1, MAPRE2, CTSE, FUT3, GPR85, LIN7C, DDX25, CCDC112, CHST5, ALDH1L2, DYNC1H1, LMBRD1, FBXO31, SDK1, ZNF540, OXR1, DISC1, NR4A3, FAM161B, ZNF460, LRRC73, ICA1L, SGSM3, SMKR1, GNB5, FBXL14, NCS1, ZMYM3, TCEAL2, UVRAG, DCAF5, ARL10, FSD1, CFAP410, LHFPL5, SSTR2, EDC4, RBFOX1, SLC16A8, DYNLT5, TBC1D30, ST7, USP20, ARHGAP25, GJD2, SMTNL1, CRELD1, HID1, APLP1, AS3MT, SLC67A2, FABP3, TERF2IP, RETREG3, PROK1, ZNF671, PILRA, ADGRL1, RPP14, MMRN2, C16orf86, ATL1, NANOS2, WDR7, KCNN3, SPATA2, GABRQ, FLCN, CNTNAP1, MAP2K7, EXOC1, MEI4, KAT8, LRRC23, MBOAT2, RIIAD1, WDR91, MRPS5, COL6A1, AEBP1, MET, SLAIN1, C10orf95, SLC2A2, UBR2, KLC1, BEX1, NUDT3, MORN4, STAT5B, IRAK2, PCED1A, KPNA7, KATNB1, EPHA5, CFAP20DC, HSPB2, KLRG1, ASPHD1, SLC4A10, RHOU, GSDMB, CACNA1C, PNMA5, MAPK8, ACD, TMEM44, H4C11, PCDHB12, TMUB2, GARIN4, ZNF821, SLC9A3, ADGRG1, LRCH1, AOC3, MC1R, TMEM185A, TRIM13, PLCXD3, ZNF438, CABLES2, FMC1, C19orf81, C10orf53, EPB41L1, SGSM1, PHACTR1, FAM193B, DYNC1LI1, FOXP1, FAM110A, CDH18, ST7L, PCDH12, THPO, IMPG1, SLCO3A1, GMIP, ZNF805, LGI2, RASSF1, DDI2, SYNE1, SGCD, CACNA1I, C7orf33, LHX4, SMC3, DCT, BEX5, ETFBKMT, COG3, CASZ1, KHK, GSTA4, CDK8, PHF21A, PNCK, DCST2, ASPRV1, SETDB1, TRIM47, KCNC4, MUC3A, SBF1, GAREM2, BCL2L10, SLC25A25, TNRC6B, ERV3-1, PITHD1, DENND6B, DOCK11, MAP1LC3A, CNNM4, ZNF227, MAN2A2, NF1, SDR39U1, DOK4, MIB1, SLC25A12, SCN3A, PYGM, CCDC27, CDADC1, DTNA, CASC3, SLITRK6, ZZEF1, DNAJC6, CEP41, BICRA, FBXW2, PRRG3, CMIP, CHRD, NXPH3, JAK2, H2BC21, MXD3, RBFOX2, GCKR, DNAJC27, MSI1, FAM168A, CSMD2, USP36, ODAD3, FOXP2, PCDHB3, IGFBPL1, SGK2, DBP, MYO15B, HECTD4, SNX29, TSPAN16, PGAP4, GANC, CTIF, CNOT12, SFTPA2, PHF24, HPS4, RFX3, GABRA2, FGF16, GRK1, DNM3, SH3BP2, SEC11C, ALLC, BCL7A, PCLO, FBXO42, H2BW2, ZNF529, NFRKB, UHMK1, ABHD18, POLA1, ULK3, AMIGO1, GAPVD1, PTPRE, TMEM108, DUSP1, C1orf21, WASF1, WHRN, ZUP1, NRTN, FAM229A, EVI5L, ICAM5, PCDH11X, TNRC6C, UBAP1L, ADCY7, SERINC2, MYOM2, KAZN, PEX5, TMTC2, RGS12, ZFP91, SFI1, DUSP10, MEF2D, TBC1D12, KLF11, ZKSCAN1, SRSF4, ZBTB37, LRRN3, BTBD8, BRD10, JMY, CEP57L1, PRKCB, FOXQ1, CDC37L1, MARCHF6, ANKRD17, CNOT4, UNK, ANKRD24, PPP1R3E, ITIH4, RBM11, RADX, TMEM81, NPIPA8, PELI2, DAAM1, ARL8A, PAQR3, DCHS2, BAG6, EIF1B, RLIM, PTPN18, TLE3, STK31, SHISA8, FLYWCH1, NKX6-2, TMEM38A, CES4A, TSPYL4, CDRT4, NEXMIF, RAD52, ASTN2, ING5, SAP25, RNF146, BSDC1, KMT2B, MYO18A, GPRASP1, WNT11, GPR173, GAB2, FUT6, RASD2, RHCE, RICTOR, NR2C2, MTA1, DMAP1, SPATA6L, ZNF713, MARK2, SIAH2, TCERG1, BTG1, OLIG2, PDXDC1, RAPGEF5, TMEM151A, AKR1C1, EPHA8, HERC1, GRIK5, CHRNA3, AFDN, ADAMTS18, DRC3, ATG2B, RNF24, SERP2, SPAG8, TINCR, ANKZF1, HCFC2, NISCH, NAA25, PTP4A3, YY1AP1, ARHGAP21, UBL3, CARMIL2, SLC35G2, CYP46A1, OGDHL, RORA, GPBAR1, ACVR2A, FHIP2A, MTNR1A, INPP1, SLC25A42, SGF29, SPTAN1, SV2A, LIN7A, TMX4, TIMP2, RUSF1, EFHC1, DIXDC1, RGS16, TIAM2, FAM241B, LIMK1, APBA1, RASGEF1C, ALKBH5, CPNE1, ARMCX3, THAP6, CACNB1, CCDC82, RERE, STAC2, SECISBP2, CCDC40, CERS6, AGAP9, SLC5A11, NLRC4, ZRANB1, ZNF439, ARHGEF4, AKR1C2, KIF1B, JMJD7, NAPSA, SIPA1L2, YJEFN3, ADA2, OBSCN, N4BP2L1, ZNF264, STOX2, CTCFL, MAP3K13, ZSWIM8, SSH2, OSBP2, SLC10A4, IQCN, HS6ST1, RIOK1, ABCC8, CAMSAP3, ZCCHC2, ST6GAL2, BRAT1, C1orf162, PNPLA8, ENTREP2, NSD3, NEK7, SRPK2, PLPP7, HECA, TRAF6, XRCC1, STRC, COG7, GDPD1, STPG3, MTMR7, KPNA5, ERO1B, ZBTB17, LMNTD1, GSK3B, ZNF775, CLCN6, CTRC, ZNF624, MSLN, NAP1L5, MYO16, ELF2, DLG3, GRK3, EFCAB7, ENO3, LRRTM2, TAOK3, OOSP1, HSF2, FAM13C, WNT8B, VPS28, ZNF484, OSBPL7, CARD19, SLC35E4, CYP2R1, SLC25A22, IGSF9B, MTUS2, INO80D, INPP5J, SATB1, PIK3CA, NKAIN2, LHB, TTLL6, HMX1, MSANTD4, CPEB4, FOXO3, KLHDC10, FAM43B, GDPD5, OGFR, ASGR1, TRAPPC14, RNF112, KIZ, ARHGEF15, RNF157, COX17, UBR5, CNTROB, USP42, INTS11, GUCA1B, CREM, CIMAP1B, ABTB2, TMEM25, MYADML2, DGKE, NRDE2, GALT, MCC, ADAP1, ZFP14, SLC5A10, C1QTNF12, CFAP91, GDPD4, MYH8, HYCC2, MAPRE3, KNDC1, ADCY9, SLC5A12, SMG7, RPS6KA2, CELA2A, ASPHD2, NPRL2, ATG9B, C2orf72, SOHLH1, ARSF, CNKSR2, PHC3, ZBTB33, KCND1, IRX2, MIDEAS, TMEM8B, CCDC7, ZFP37, USP11, CC2D1A, FAM53C, TRIM41, SAMSN1, ACSM3, KLHL32, DAGLA, GDPD3, IL2RG, PRKACA, RLF, RASA4, SIK3, TBX19, JAKMIP2, GPR12, FHAD1, RALGPS1, DLGAP4, SLC30A10, MB21D2, KAT2B, METTL17, ZXDC, HES4, ST3GAL1, KANSL3, JRK, EPC1, ARHGAP32, NBEA, ZNF536, TEX52, ZC3H12D, CRYBB3, LRRC36, SH2B2, LPIN1, CACNA1B, FBXO3, DNAI1, CFAP97D1, GLTPD2, CAND2, BICDL1, PTPRB, SLC24A2, LGI4, FAM234B, FAM110B, GRM7, XPO6, DNAAF9, KIF21A, ASIC4, GKAP1, NUDT16, MYH15, MXD1, RSPH9, CNGA3, NOTUM, RSBN1L, TM2D3, RALGAPA1, GALNT8, PCP4L1, LRRC56, FRS3, ATN1, XKR6, HSF4, PTGER3, IL13RA2, TMEM240, OSTN, DOP1B, PPP1R1C, CLK4, CENPC, PNMA6A, TACR2, BEX2, CCSER2, ZYG11B, SMPD3, HSF5, ARFGEF3, TMPRSS6, RIC3, PLEKHA5, YY2, NPHS1, RAPH1, PIWIL2, TNFSF14, FAM219B, ZNF652, LRSAM1, NKRF, FOXD2, C3orf18, PNMA3, WDFY2, RDH16, EPHA4, TMEM35A, CORO1A, REM2, TPSG1, PHYHIP, CEP63, ARHGAP22, COG1, PRND, ZDHHC22, MXI1, NTRK1, ZNF34, CREB3L4, OR2L13, LOC730098, RAI2, RAB30, CDKL3, TESK1, NLGN1, CD247, CLSTN3, TEKT2, MCUB, CMAS, CREBRF, LSMEM1, F12, IAPP, GEMIN5, FSCN2, AURKC, KIFC2, CAMSAP2, RBM48, FNBP4, MARCHF9, UBXN2B, KCNH7, ICA1, NHLRC2, RBM33, NTN5, DFFB, MTMR8, UBE2O, VSTM2A, SYT7, KCTD8, ADGRG3, SNAP91, AQP11, SYT1, SBSN, KLHL24, TNPO2, RBCK1, FGF12, RTL5, PPM1K, EXD3, CLOCK, ZBTB43, RETREG2, C1QTNF3, GEM, ENKD1, GATAD2A, GGA3, RAB41, CDHR1, PRSS53, HIC2, NUDT10, ANKMY2, ZFR2, TMEM225B, PCBP4, TIAL1, ZNF843, TP53I11, ZNF445
